Paper: PMC11168106
Gene lists read by software from the paper's tables and supplementary files (Rummagene). Names were converted to human gene symbols, whatever the organism studied; row order is not kept.

Column: Table_3.xlsx-Sheet1-Table_S3_Gene_modules_from_WGCNA
Genes (1221): A4GNT, AADACL3, AASS, ABCA12, ABCB5, ABHD1, ACE2, ACER1, ACKR5, ACOD1, ACSL5, ACSL6, ACSM2A, ACTBL2, ACTN2, ADAD1, ADAM12, ADAM28, ADAM32, ADAMDEC1, ADAMTS12, ADAMTS20, ADAMTS3, ADARB2, ADCY8, ADGB, ADGRE3, ADGRF4, ADH1B, ADH1C, ADH4, ADI1, ADIG, ADIPOQ, ADRA1D, ADRB1, ADTRP, AFP, AGR2, AGR3, AIM2, AK5, AKAIN1, AKR7A3, ALDH2, ALDH3A1, ALDH3B2, ALKAL1, ALOX15B, ALPG, ALPI, AMACR, AMBN, AMTN, ANG, ANGPTL1, ANGPTL7, ANKFN1, ANKLE1, ANKRD18B, ANKRD33, ANKRD33B, ANKRD7, ANLN, ANXA10, ANXA3, ANXA8, ANXA8L1, AOX1, APCDD1, APCDD1L, APOA5, APOBEC1, APOC3, AQP6, AQP8, AQP9, AR, ARHGAP28, ARHGAP40, ARL14, ARMC3, ARNT2, ASB11, ASB4, ASIC4, ASL, ASPDH, ASS1, ASZ1, ATAD3C, ATOH8, ATP1A4, ATP6V0D2, AVPR1B, AWAT1, AXDND1, AZGP1, B3GALT1, B3GALT2, B3GALT5, BANK1, BARX1, BCAT1, BCL11A, BCO1, BHLHE41, BLACAT1, BMP10, BMP7, BNC2, BOLL, BPIFA2, BPIFB6, BRDT, BRS3, BUB1B, C11orf97, C12orf56, C1QL4, C1QTNF3, C1orf87, C20orf204, C3orf52, C3orf80, C3orf85, C6, C6orf141, C8A, C8orf34, CA14, CA9, CACNA1I, CACNB4, CACNG1, CACNG6, CADPS, CALB1, CALCA, CALCR, CALHM3, CALML3, CAMK2A, CAPN6, CASKIN1, CASP5, CASR, CBARP, CBLN2, CBLN4, CBX2, CCDC177, CCDC190, CCDC196, CCDC197, CCDC60, CCDC74B, CCIN, CCL26, CCL7, CCNA2, CCNE2, CCNI2, CCNJL, CCR8, CD1A, CD200R1L, CD300LG, CD5L, CDC20, CDCA2, CDCA7, CDCA8, CDH10, CDH12, CDH17, CDH22, CDH3, CDK5R2, CDX2, CEACAM5, CEACAM6, CELA3B, CELF4, CEMIP, CENPA, CENPE, CEP55, CERCAM, CES5A, CFAP107, CFAP300, CFHR3, CFHR4, CHGA, CHIT1, CHODL, CHP2, CHRDL1, CHRNA1, CHRNA5, CHRNA9, CHRNB3, CHST11, CHST3, CHST8, CIDEA, CIMAP3, CIP2A, CLCA1, CLDN18, CLDN2, CLDN25, CLDN6, CLEC2L, CLEC3B, CLEC4M, CLEC5A, CLEC6A, CLIC5, CLMP, CLPS, CLRN2, CLSPN, CLVS2, CLXN, CMA1, CMKLR2, CNDP1, CNR1, CNTNAP5, COL10A1, COL11A1, COL19A1, COL1A1, COL22A1, COL24A1, COL28A1, COL3A1, COL7A1, COL9A2, COLEC10, COX8C, COXFA4L3, CPA1, CPA2, CPEB1, CPS1, CPSF4L, CR1L, CR2, CRACD, CREB3L1, CRHBP, CRISP3, CROCC2, CSF3R, CSN2, CST1, CST4, CT47B1, CT55, CTH, CTHRC1, CTNNA2, CTNNA3, CTSE, CTSG, CUX2, CWH43, CXCL1, CXCL3, CXCL5, CXCL8, CXCR5, CXorf66, CYP19A1, CYP1A1, CYP1A2, CYP24A1, CYP26B1, CYP2A13, CYP2A6, CYP2A7, CYP2B6, CYP2C8, CYP2C9, CYP2E1, CYP39A1, CYP3A4, CYP3A43, CYP4A11, CYP4A22, CYP4F2, CYP8B1, DAPL1, DAW1, DCAF12L1, DCAF12L2, DCHS2, DCXR, DDN, DEFB132, DEPDC1, DEPDC1B, DEUP1, DGAT2L6, DIO2, DIRAS2, DKK4, DLGAP5, DLL3, DMBT1, DMP1, DMRT1, DMRT2, DMRT3, DMRTB1, DNAAF1, DNAH3, DNAI3, DNASE1L3, DNER, DRD1, DRD5, DRP2, DSC3, DSG1, DUOX2, DUOXA2, DUSP26, DUSP4, DUSP9, DUXA, DYNC1I1, DZIP1L, ECEL1, ECT2, EDDM3A, EFHC2, EFNA5, EGF, EGFL6, EGLN3, ELAPOR1, ELFN1, ELOVL4, ENTPD3, EPGN, EPHA6, EPHB3, EPHX4, EPO, EPYC, ERBB4, ERC2, ERFL, ERICH4, ERN2, ERVV-1, ESR1, ETNPPL, EVC2, EYA1, EZHIP, FABP6, FAM163B, FAM171B, FAM178B, FAM216B, FAM227A, FAM240C, FAM47C, FAM9A, FAP, FAT3, FAXC, FBN2, FBXO41, FCGR1A, FCGR3B, FCN2, FCN3, FCRL4, FCRL5, FCRLA, FDCSP, FER1L6, FFAR2, FGF11, FGF20, FGF5, FGF9, FHOD3, FITM1, FKBP10, FLG, FMN1, FNDC5, FOXB1, FOXD1, FOXD3, FOXE1, FOXG1, FOXI1, FOXL2NB, FOXM1, FOXN4, FRAS1, FRMD3, FRMD5, FTHL17, FUT3, FUT9, FXYD3, FZD2, FZD7, G6PD, GAB4, GABRA2, GABRA3, GABRR1, GADL1, GAGE1, GAGE12J, GAGE2A, GAL3ST4, GALNT13, GALNT15, GALNT5, GALNTL6, GALR3, GAP43, GAS2L3, GAS7, GAST, GBX2, GCAT, GCGR, GCNT1, GCNT3, GFRA3, GFY, GGT6, GJA3, GJB4, GJB7, GLI2, GLOD5, GLTPD2, GLUL, GLYAT, GLYATL1, GLYATL1B, GNG13, GNG4, GNMT, GOLGA6A, GOLGA6B, GP2, GPAT2, GPC2, GPM6A, GPNMB, GPR141, GPR25, GPR50, GPR63, GPR78, GPR84, GPRIN2, GPT, GPT2, GREM2, GRHL2, GRIA2, GRID2, GRIK2, GRM1, GRM4, GRPR, GSC, GSTM1, GSTM5, GSTZ1, GTSE1, GUCY2F, HACD1, HAMP, HAO1, HAP1, HAPLN1, HAVCR1, HCAR1, HCAR3, HCN1, HCN4, HDGFL1, HEPACAM, HEPACAM2, HES2, HGD, HGFAC, HHLA2, HMGA2, HMX2, HMX3, HNRNPCL3, HORMAD1, HOXA11, HOXA6, HOXB13, HOXB7, HOXB8, HOXB9, HOXC10, HOXD1, HOXD10, HOXD11, HP, HPCAL4, HPD, HPR, HPSE2, HPX, HRK, HS3ST4, HS3ST6, HSD17B6, HSPB3, HTR2B, HTR2C, HTR3A, HTRA4, IAPP, IDO2, IFI30, IFIT1, IFITM5, IGDCC4, IGF1R, IGF2BP3, IGFL2, IGFN1, IGSF23, IGSF3, IHO1, IL11, IL13, IL13RA2, IL17REL, IL1A, IL20RA, IL21, IL21R, IL31, IL4I1, INSL6, ISL1, ISL2, ITGA3, ITGB6, ITGB8, ITIH5, ITPR3, IZUMO1R, KASH5, KCNB2, KCNH5, KCNH6, KCNH7, KCNJ16, KCNJ8, KCNK13, KCNK2, KCNK9, KCNN2, KCNQ3, KCNU1, KCNV1, KCTD8, KEL, KHDC1, KIAA1549L, KIF15, KIF18A, KIF18B, KIF23, KIF2C, KIF5A, KIRREL2, KIRREL3, KISS1R, KLC3, KLF5, KLHL4, KLK1, KLK13, KLK2, KLK3, KLK4, KLK6, KPRP, KRT17, KRT19, KRT20, KRT40, KRT6C, KRT75, KRT79, KRT80, KRT85, KRTAP10-6, KRTAP4-1, KSR2, L1TD1, LAMA1, LAMC2, LAMP5, LBX1, LCAT, LCN1, LCN15, LCNL1, LDHD, LECT2, LEFTY1, LEFTY2, LEP, LGALS14, LGALS7, LHFPL3, LHX3, LHX5, LHX8, LIN28A, LINGO2, LIX1, LOC102724652, LPAR1, LPO, LRP12, LRP8, LRRC15, LRRC38, LRRC52, LRRIQ1, LRRN1, LRRTM1, LUZP2, LY6K, LYPD2, LYPD6, LYPD6B, LYZL2, MAB21L1, MAD1L1, MAGEA10, MAGEA2, MAGEA4, MAGEA8, MAGEE2, MAPK4, MARK1, MASP2, MBOAT2, MBOAT4, MCCD1, MCEMP1, MCIDAS, MCM10, MCOLN2, MCOLN3, MDGA2, METTL24, MEX3A, MFAP2, MFSD6L, MGAM, MGAM2, MINAR1, MLIP, MME, MMP1, MMP10, MMP12, MMP13, MMP14, MMP16, MMP2, MMP7, MMP8, MMP9, MOGAT2, MPP2, MROH2A, MROH2B, MS4A15, MSC, MT1A, MT1B, MT1E, MT1F, MT1G, MT1H, MT1M, MT1X, MT2A, MT3, MTHFD1, MTNR1B, MUC1, MUC2, MUC5AC, MUC6, MUCL1, MXRA5, MYB, MYCN, MYEF2, MYH3, MYH4, MYO3A, NALCN, NAT2, NAV3, NBPF4, NCAPG, NDP, NDST3, NDST4, NECAB2, NELL1, NHLH2, NKD1, NKX2-5, NKX2-8, NKX3-2, NKX6-1, NLRP14, NLRP4, NLRP5, NMNAT2, NNMT, NOS1, NOTO, NOTUM, NPHS2, NR2E1, NRG3, NRIP3, NRXN1, NSUN7, NT5DC4, NTNG1, NTS, NXPH2, NYX, OAT, OBP2A, OCA2, ODAM, OGDHL, OLFM3, OLFM4, OLIG2, OLR1, OPRK1, OPRPN, OR11A1, OR12D2, OR13A1, OR13J1, OR14J1, OR2AG2, OR2H1, OR4K2, OR51B5, OR5V1, OTOP3, OVOL2, P2RX2, P2RY4, PACRG, PAGE1, PAGE4, PAPLN, PASD1, PAX2, PAX3, PAX6, PCDH9, PCDHA2, PCDHA3, PCDHB6, PCLO, PCP4, PCYT1B, PDCD1, PDE11A, PDK4, PDPN, PEBP4, PFN2, PGC, PGLYRP4, PGM5, PHEX, PIMREG, PIP5KL1, PITX2, PIWIL3, PKIA, PKIB, PKM, PKP3, PLA2G2A, PLA2G2D, PLA2G4D, PLA2G7, PLAAT1, PLAAT5, PLAC1, PLAC8, PLAGL1, PLAUR, PLBD1, PLD5, PLEKHG4, PLEKHG4B, PLEKHH2, PLEKHS1, PLPPR5, PLTP, PLXNA4, PLXNB3, PMAIP1, PMP2, PNCK, PNMA2, PNMA5, PNPLA5, POF1B, POLQ, POM121L2, PON1, PON3, POSTN, POTEC, POTEE, POTEF, POU2AF2, POU3F2, PPFIA4, PPP1R3G, PRAC2, PRAME, PRAMEF14, PRAMEF15, PRAMEF2, PRDM13, PRELID3A, PRKG2, PRODH, PROK1, PROKR1, PROZ, PRR20G, PRR27, PRRX2, PRSS1, PRSS2, PRSS22, PRSS33, PRSS56, PRTN3, PSAPL1, PSMA8, PTF1A, PTGES3L, PTHLH, PTK7, PTPN20, PTPRO, PTX3, PURG, PWWP3B, PYGO1, RAB42, RAD54L, RAET1L, RALYL, RANBP3L, RASAL1, RASGEF1A, RASGEF1C, RASGRF1, RASL10B, RASSF9, RBM11, RBP1, RBPJL, RCOR2, REG1A, REG1B, REG3A, REN, RFPL4B, RFX4, RGN, RGS1, RGS13, RGS17, RGSL1, RHBDL2, RHBDL3, RHBG, RHCG, RHOXF2, RHOXF2B, RIBC2, RIDA, RIMBP2, RIPPLY1, RLN2, RNASE2, RNASE4, RNF17, RNF186, RPL10L, RPRM, RPRML, RSPO2, RSPO4, RTKN2, RTL1, RTP3, RUMY2, RUNDC3B, RUNX2, RXFP3, RXRG, SAA1, SAA2, SACK1B, SACK1E, SACK1F, SAGE1, SALL4, SAPCD2, SATL1, SCN2B, SCT, SCTR, SDR16C5, SDS, SEC14L2, SEC14L3, SEL1L2, SELE, SEMA3C, SEMA3E, SEPTIN14, SEPTIN4, SERPINB5, SEZ6, SEZ6L, SFRP5, SFTPA1, SFTPB, SGCG, SH2D7, SH3GL3, SHCBP1, SHISA2, SHOX2, SI, SIX2, SIX3, SLC10A1, SLC12A1, SLC12A2, SLC13A3, SLC14A2, SLC16A11, SLC17A2, SLC1A2, SLC1A5, SLC22A1, SLC25A47, SLC26A9, SLC27A5, SLC28A3, SLC30A2, SLC30A8, SLC35F2, SLC36A2, SLC38A11, SLC38A8, SLC44A4, SLC45A4, SLC4A11, SLC5A1, SLC6A12, SLC6A13, SLC6A14, SLC6A15, SLC6A18, SLC6A19, SLC6A2, SLC7A10, SLC7A3, SLC9A4, SLC9C1, SLCO1B3, SLCO1B3-SLCO1B7, SLFN13, SLITRK1, SLITRK2, SMC1B, SMIM22, SMIM45, SMPDL3B, SMR3A, SNAP91, SNCA, SNCAIP, SNTG1, SOX11, SOX2, SP8, SPACA1, SPACA7, SPAG17, SPANXB1, SPARCL1, SPATA31D1, SPATA31E1, SPDEF, SPIB, SPINT3, SPOCD1, SPOCK3, SPP2, SPTSSB, SRARP, SSTR1, SSX3, ST6GALNAC5, STAC, STEAP1B, STMN2, STMN4, STOML3, STRA6, STYK1, SULF1, SULT1B1, SULT1C4, SULT2B1, SULT4A1, SULT6B1, SUN3, SV2A, SVOPL, SYCP2, SYT16, SYT3, SYT9, TAC3, TACR3, TAF4B, TAS2R1, TAT, TBX18, TBX3, TBX4, TCEAL5, TCF24, TCN1, TCP11, TDRD1, TDRD5, TEDDM1, TEKT2, TERB2, TERT, TET1, TEX13C, TEX13D, TEX15, TFAP2A, TFF1, TFF2, TG, TGFB2, TGFBR3L, TICRR, TKTL2, TLR10, TLR8, TLX2, TM4SF19, TM6SF2, TMEM100, TMEM130, TMEM132C, TMEM202, TMEM207, TMEM229A, TMEM252, TMEM256, TMEM40, TMEM72, TMEM82, TMIGD1, TMPRSS13, TMPRSS15, TMPRSS4, TMSB15B, TNC, TNFAIP6, TNFRSF11A, TNFRSF11B, TOP2A, TPBG, TRAM1L1, TRDN, TREH, TREM1, TRH, TRHR, TRIM46, TRIM63, TRIM74, TRIP13, TRNP1, TRPA1, TRPC3, TRPC7, TRPM3, TRPV5, TRPV6, TSPAN19, TSPAN5, TSPYL6, TTC36, TTK, TTYH1, TUBA3C, TUBAL3, TUBB8, TXLNB, UAP1L1, UBASH3B, UBE2QL1, UBXN10, UCHL1, UGT1A10, UGT1A3, UGT1A4, UGT1A5, UGT1A8, UGT2B17, UGT3A2, UGT8, UHRF1, ULBP1, UNC13C, UPK1A, UPP2, UST, UTS2R, VAX1, VCX2, VCX3A, VCX3B, VEGFD, VEPH1, VSIG1, VSIG8, VWA5B1, VWDE, WFDC5, WNT3A, WNT7B, XAGE1B, XAGE2, XIRP2, XKR3, XKR4, ZBED2, ZC3HAV1L, ZFP42, ZFP57, ZG16, ZG16B, ZIC5, ZNF157, ZNF239, ZNF280A, ZNF280B, ZNF365, ZNF385B, ZNF385D, ZNF391, ZNF486, ZNF488, ZNF534, ZNF556, ZNF560, ZNF695, ZNF711, ZNF730, ZNF80, ZNF804A, ZNF860, ZNF90, ZNF93, ZP1, ZPLD1
